Paper: PMC3490818
Source: Rummagene, which extracts columns of genes from supplementary tables. Genes are given as human symbols even where the study used another organism, and not in the table's order.

Column: 1477-5956-10-33.nxml--Symbol
Caption: Inspection of the iTRAQ data revealed a robust enrichment of SPP (HM**1**)  List of proteins identified in the iTRAQ mass spectrometry analysis of SPP interacting proteinsSPPVIGLNHSPE1MFAP1HSP60CNXENO1GAPDHC14orf166HSPA9EIF4G1ATP5OACTBLPPRCSFXN1Ku70PHBHSP70-1NPM1PDIA3ATP5BYWHAZNDUFV2HSPA5DHX9HSPA8DDX3XVIMHNRNPA1PRKCSHPDCD8PRDX3FKBP10EEF2RCN1API5CSVCPSSBP1ALDOACKBGANABYWHAENSEP1DDX39BNCLSLC25A5PHB2SLC25A6HNRPKPPIBPRDX1TOMM70APABPC1CSDAILF3DDX17RPS10EEF1A1HSP90B1DLSTP1HNRNPA2B1SFPQCKAP4CALRPDIA6ATP5A1NUCB2RPSAHNRNPCRBMXSHMT2PDIA4PA2G4NONOHIST1H1CC1QBPTHOC4
Genes (73): ACTB, AIFM1, ALDOA, ALYREF, API5, ATP5F1A, ATP5F1B, ATP5PO, C1QBP, CALR, CANX, CKAP4, CKB, CS, DDX17, DDX39B, DDX3X, DHX9, EEF1A1, EEF2, EIF4G1, ENO1, FKBP10, GANAB, GAPDH, H1-2, HM13, HNRNPA1, HNRNPA2B1, HNRNPC, HNRNPK, HSP90B1, HSPA5, HSPA8, HSPA9, HSPD1, HSPE1, ILF3, MFAP1, NDUFV2, NONO, NPM1, NUCB2, NUCLEOLIN, PA2G4, PABPC1, PDIA3, PDIA4, PDIA6, PHB1, PHB2, PPIB, PRDX1, PRDX3, PRKCSH, RBMX, RCN1, RPS10, RPSA, RTRAF, SFPQ, SFXN1, SHMT2, SLC25A5, SLC25A6, SSBP1, TOMM70, VCP, VIM, YBX1, YBX3, YWHAE, YWHAZ

Column: 1477-5956-10-33-S1.xls-Peptides-Unnamed_2
Caption: Inspection of the iTRAQ data revealed a robust enrichment of SPP (HM**1**)  Additional file 1Complete list of peptides identified in the iTRAQ mass spectrometry analysis of SPP interacting proteins. Vigilin or SPP-derived peptides were selectively enriched in the SPP purification sample compared to the control purification, while all other proteins identified had iTRAQ 117:116 ratios of less than 1.5  Click here for file
Genes (66): ACTB, AIFM1, ALDOA, ALYREF, API5, ATP5F1A, ATP5F1B, ATP5PO, C1QBP, CALR, CANX, CKAP4, CKB, CS, DDX17, DDX39B, DDX3X, DHX9, EEF1A1, EEF2, EIF4G1, FKBP10, GANAB, GAPDH, H1-2, HM13, HNRNPA1, HNRNPA2B1, HNRNPC, HNRNPK, HSP90B1, HSPA5, HSPA8, HSPA9, HSPD1, HSPE1, ILF3, MFAP1, NDUFV2, NONO, NPM1, NUCB2, NUCLEOLIN, PA2G4, PABPC1, PDIA3, PDIA6, PHB2, PPIB, PRDX3, PRKCSH, RBMX, RPS10, RPSA, RTRAF, SFPQ, SFXN1, SHMT2, SLC25A5, SLC25A6, SSBP1, TOMM70, VCP, YBX1, YWHAE, YWHAZ
